Paper: PMC6915783
Gene lists read by software from the paper's tables and supplementary files (Rummagene). Names were converted to human gene symbols, whatever the organism studied; row order is not kept.

Column: 41467_2019_13732_MOESM5_ESM.xlsx-Sheet1-Supplementary_Data_2_List_of_genes_included_in_targeted_sequencing_platform
Caption: We conducted targeted exome sequencing of 1**2**  Supplementary Data 2
Genes (561): ABL1 ABL2 ACTA2 ACTC1 ACVR1 ACVR1B ACVR2A ACVRL1 ADAMTS20 ADGRA2 ADGRB3 ADGRL3 AFF1 AFF3 AKAP9 AKT1 AKT2 AKT3 ALK AMER1 APC APEX1 APOB AR ARAF ARFRP1 ARID1A ARID1B ARID2 ARNT ASXL1 ATF1 ATM ATR ATRX AURKA AURKB AURKC AXIN1 AXIN2 AXL BAP1 BARD1 BCL10 BCL11A BCL11B BCL2 BCL2L1 BCL2L2 BCL3 BCL6 BCL9 BCOR BCORL1 BCR BIRC2 BIRC3 BIRC5 BLM BLNK BMPR1A BRAF BRCA1 BRCA2 BRD3 BRIP1 BTK BUB1B CACNA1S CALR CARD11 CBFB CBL CCN6 CCND1 CCND2 CCND3 CCNE1 CD274 CD44 CD79A CD79B CDC73 CDH1 CDH11 CDH2 CDH20 CDH5 CDK12 CDK4 CDK6 CDK8 CDKN1B CDKN2A CDKN2B CDKN2C CEBPA CHEK1 CHEK2 CIC CILK1 CKS1B CMPK1 COL1A1 COL3A1 CRBN CREB1 CREBBP CRKL CRLF2 CRTC1 CSF1R CSMD3 CSNK2A1 CTCF CTNNA1 CTNNB1 CUL2 CUL3 CYLD CYP2C19 CYP2D6 DAXX DCC DDB2 DDIT3 DDR2 DEK DICER1 DNMT3A DOT1L DPYD DSC2 DSG2 DSP DST EGFR ELOB ELOC EML4 EP300 EP400 EPHA3 EPHA5 EPHA6 EPHA7 EPHB1 EPHB4 EPHB6 ERBB2 ERBB3 ERBB4 ERCC1 ERCC2 ERCC3 ERCC4 ERCC5 ERG ESR1 ETS1 ETV1 ETV4 ETV5 EWSR1 EXT1 EXT2 EZH2 FANCA FANCB FANCC FANCD2 FANCE FANCF FANCG FANCI FANCL FANCM FAS FBN1 FBXO11 FBXW7 FGF10 FGF14 FGF19 FGF23 FGF3 FGF4 FGF6 FGFR1 FGFR2 FGFR3 FGFR4 FH FLCN FLI1 FLT1 FLT3 FLT4 FN1 FNIP1 FNIP2 FOXL2 FOXO1 FOXO3 FOXP1 FOXP4 FZR1 G6PD GAS6 GATA1 GATA2 GATA3 GDNF GID4 GLA GNA11 GNA13 GNAQ GNAS GPC3 GRIN2A GRM8 GSK3B GTF2I GUCY1A2 H3-3A H3-3B H3C2 HCAR1 HGF HIF1A HLF HNF1A HOOK3 HOXA3 HRAS HSP90AA1 HSP90AB1 IDH1 IDH2 IFITM1 IFITM3 IGF1R IGF2 IGF2R IKBKB IKBKE IKZF1 IL2 IL21R IL6 IL6ST IL7R ING4 INHBA IRF4 IRS2 ITGA10 ITGA9 ITGB2 ITGB3 JAK1 JAK2 JAK3 JUN KAT6A KAT6B KCNH2 KCNJ5 KCNQ1 KDM5A KDM5C KDM6A KDR KEAP1 KIF1B KIT KLF6 KLHL6 KMT2A KMT2B KMT2C KNL1 KNSTRN KRAS LAMP1 LCK LDLR LIFR LMNA LPP LRP1B LTF LTK MAF MAFB MAGEA1 MAGI1 MAGOH MALT1 MAML1 MAML2 MAP2K1 MAP2K2 MAP2K4 MAP3K1 MAP3K7 MAPK1 MAPK8 MARK1 MARK4 MAX MBD1 MBIP MCL1 MDM2 MDM4 MED12 MEF2B MEN1 MET MGMT MITF MLH1 MLLT10 MMP2 MN1 MPL MRE11 MSH2 MSH6 MTOR MTR MTRR MUC1 MUTYH MYB MYBPC3 MYC MYCL MYCN MYD88 MYH11 MYH7 MYH9 MYL2 MYL3 MYLK MYO18A NBN NCOA1 NCOA2 NCOA3 NCOA4 NF1 NF2 NFE2L2 NFKB1 NFKB2 NFKBIA NIN NKX2-1 NLRP1 NOTCH1 NOTCH2 NOTCH3 NOTCH4 NPM1 NRAS NSD1 NSD2 NTRK1 NTRK2 NTRK3 NUMA1 NUP214 NUP93 NUP98 PAK3 PALB2 PARP1 PAX3 PAX5 PAX7 PAX8 PBRM1 PBX1 PCSK9 PDE4DIP PDGFB PDGFRA PDGFRB PDK1 PER1 PGAP3 PGR PHOX2B PIK3C2B PIK3CA PIK3CB PIK3CD PIK3CG PIK3R1 PIK3R2 PIM1 PKHD1 PKP2 PLAG1 PLCG1 PLEKHG5 PML PMS1 PMS2 PNP POLD1 POLE POLH POT1 POU5F1 PPARG PPP2R1A PRDM1 PRKAG2 PRKAR1A PRKDC PRSS1 PSIP1 PTCH1 PTEN PTGS2 PTPN11 PTPRD PTPRT RAC1 RAD50 RAD51 RAD51C RAF1 RALGDS RARA RB1 RECQL4 REL RET RHEB RHOA RHOH RICTOR RNASEL RNF2 RNF213 RNF43 ROS1 RPS6KA2 RPS6KB1 RPTOR RRM1 RUNX1 RUNX1T1 RYR1 RYR2 SAMD9 SBDS SCN5A SDHA SDHAF1 SDHAF2 SDHAF3 SDHB SDHC SDHD SETD2 SF3B1 SGK1 SH2B3 SH2D1A SIRT1 SMAD2 SMAD3 SMAD4 SMARCA4 SMARCB1 SMO SMUG1 SOCS1 SOX10 SOX11 SOX2 SPEN SPOP SRC SRSF2 SSX1 STAG1 STAG2 STAT3 STAT4 STK11 STK36 SUFU SYK SYNE1 TAF1 TAF1L TAL1 TBX22 TCF12 TCF3 TCF7L1 TCF7L2 TCL1A TENT5C TERT TET1 TET2 TFE3 TGFBR1 TGFBR2 TGM7 THBS1 TIMP3 TLR4 TLX1 TMEM127 TMEM43 TNFAIP3 TNFRSF14 TNK2 TNNI3 TNNT2 TOP1 TP53 TPM1 TPR TRAF7 TRIM24 TRIM33 TRIP11 TRRAP TSC1 TSC2 TSHR U2AF1 UBA1 UBR5 UGT1A1 USP9X VHL WAS WRN WT1 XPA XPC XPO1 XRCC1 XRCC2 ZNF217 ZNF384 ZNF521 ZNF703 ZRSR2

Column: 41467_2019_13732_MOESM5_ESM.xlsx-Sheet1-Unnamed_1
Caption: We conducted targeted exome sequencing of 1**2**  Supplementary Data 2
Genes (5): PTEN SDHA SDHC TP53 VHL

Column: 41467_2019_13732_MOESM7_ESM.xlsx-Sheet1-Unnamed_10
Caption: the samples, comparable with The Cancer Genome Atlas (TCGA16; Supplementary Data 1). Of the 56**4**  Supplementary Data 4
Genes (495): ABL1 ABL2 ACTC1 ACVR1 ACVR1B ACVR2A ACVRL1 ADAMTS20 ADGRA2 ADGRB3 ADGRL3 AFF1 AFF3 AKAP9 AKT1 AKT2 AKT3 ALK AMER1 APC APOB AR ARAF ARID1A ARID1B ARID2 ARNT ASXL1 ATF1 ATM ATR ATRX AURKA AURKB AURKC AXIN1 AXIN2 AXL BARD1 BCL11A BCL11B BCL2 BCL2L1 BCL2L2 BCL3 BCL9 BCOR BCORL1 BCR BIRC2 BIRC3 BIRC5 BLM BLNK BMPR1A BRAF BRCA1 BRCA2 BRD3 BRIP1 BTK BUB1B CACNA1S CALR CARD11 CBFB CBL CCND1 CCND2 CCNE1 CD274 CD44 CD79A CD79B CDC73 CDH1 CDH11 CDH2 CDH20 CDH5 CDK12 CDK6 CDK8 CDKN1B CDKN2A CHEK1 CHEK2 CIC CILK1 CMPK1 COL1A1 COL3A1 CREB1 CREBBP CRTC1 CSF1R CSMD3 CSNK2A1 CTCF CTNNA1 CTNNB1 CUL2 CUL3 CYLD CYP2C19 CYP2D6 DCC DDB2 DDR2 DEK DICER1 DNMT3A DOT1L DPYD DSC2 DSG2 DSP DST EGFR ELOC EML4 EP300 EP400 EPHA3 EPHA5 EPHA6 EPHA7 EPHB1 EPHB4 EPHB6 ERBB2 ERBB3 ERBB4 ERCC2 ERCC3 ERCC4 ERCC5 ERG ESR1 ETS1 ETV1 ETV5 EWSR1 EXT1 EXT2 EZH2 FANCA FANCB FANCC FANCD2 FANCE FANCF FANCG FANCI FANCL FANCM FAS FBN1 FBXO11 FBXW7 FGF10 FGF14 FGF23 FGF3 FGF4 FGF6 FGFR1 FGFR2 FGFR3 FGFR4 FH FLCN FLI1 FLT1 FLT3 FLT4 FN1 FNIP1 FNIP2 FOXL2 FOXO1 FOXP1 FOXP4 FZR1 G6PD GAS6 GATA1 GATA2 GATA3 GDNF GID4 GNA11 GNA13 GNAQ GNAS GPC3 GRIN2A GRM8 GSK3B GTF2I GUCY1A2 HGF HIF1A HLF HOOK3 HOXA3 HSP90AA1 HSP90AB1 IDH1 IDH2 IFITM1 IFITM3 IGF1R IGF2 IGF2R IKBKB IKBKE IKZF1 IL2 IL21R IL6 IL6ST IL7R ING4 INHBA IRF4 IRS2 ITGA10 ITGA9 ITGB2 ITGB3 JAK1 JAK2 JAK3 KAT6A KAT6B KCNH2 KCNJ5 KCNQ1 KDM5A KDM5C KDM6A KDR KEAP1 KIF1B KIT KLHL6 KMT2A KMT2C KNL1 KNSTRN KRAS LCK LDLR LIFR LMNA LPP LRP1B LTF LTK MAF MAFB MAGEA1 MAGI1 MAGOH MALT1 MAML1 MAML2 MAP2K1 MAP2K2 MAP2K4 MAP3K1 MAP3K7 MAPK1 MAPK8 MARK1 MARK4 MBD1 MCL1 MDM2 MDM4 MED12 MEF2B MEN1 MET MGMT MITF MLH1 MLLT10 MMP2 MN1 MPL MRE11 MSH2 MSH6 MTOR MTR MTRR MUTYH MYB MYBPC3 MYC MYCL MYCN MYH11 MYH7 MYH9 MYL2 MYL3 MYLK MYO18A NBN NCOA1 NCOA2 NCOA3 NCOA4 NF1 NF2 NFE2L2 NFKB1 NFKB2 NIN NLRP1 NOTCH1 NOTCH2 NOTCH3 NRAS NSD1 NSD2 NTRK1 NTRK2 NTRK3 NUMA1 NUP214 NUP93 NUP98 PAK3 PALB2 PARP1 PAX3 PAX5 PAX7 PAX8 PBRM1 PBX1 PCSK9 PDE4DIP PDGFB PDGFRA PDGFRB PDK1 PER1 PGR PHOX2B PIK3C2B PIK3CA PIK3CB PIK3CD PIK3CG PIK3R1 PIK3R2 PIM1 PKHD1 PKP2 PLAG1 PLCG1 PLEKHG5 PML PMS1 PMS2 POLD1 POLE POT1 PPARG PPP2R1A PRDM1 PRKAG2 PRKAR1A PRKDC PRSS1 PSIP1 PTCH1 PTEN PTGS2 PTPN11 PTPRD PTPRT RAC1 RAD50 RAD51 RAD51C RAF1 RALGDS RARA RB1 RECQL4 REL RET RICTOR RNASEL RNF2 RNF213 RNF43 ROS1 RPS6KA2 RPS6KB1 RPTOR RRM1 RUNX1 RUNX1T1 RYR1 RYR2 SAMD9 SBDS SCN5A SDHA SDHAF3 SDHB SDHC SETD2 SF3B1 SGK1 SH2B3 SIRT1 SMAD2 SMAD4 SMARCA4 SMARCB1 SMO SOX10 SOX11 SPEN SPOP SRC SSX1 STAG1 STAG2 STAT3 STAT4 STK11 STK36 SUFU SYK SYNE1 TAF1 TAF1L TAL1 TBX22 TCF12 TCF7L1 TCF7L2 TCL1A TERT TET1 TET2 TFE3 TGFBR1 TGFBR2 TGM7 THBS1 TLR4 TMEM43 TNFAIP3 TNK2 TNNT2 TOP1 TP53 TPR TRAF7 TRIM24 TRIM33 TRIP11 TRRAP TSC1 TSC2 TSHR U2AF1 UBA1 UBR5 UGT1A1 USP9X VHL WAS WRN WT1 XPA XPC XPO1 XRCC1 XRCC2 ZNF217 ZNF384 ZNF521 ZNF703 ZRSR2

Column: 41467_2019_13732_MOESM14_ESM.xlsx-Sheet1-Unnamed_8
Caption: identified a STAT inhibitor with selective growth inhibition in PTPRT mutant cells (Supplementary Data **11**)  Supplementary Data 11
Genes (19): ADRA1A BCL2 CSNK2A1 CYP17A1 CYP1B1 DRD3 FAAH GNRHR GRM5 HRH2 HTR2A MET NAMPT NR3C1 SCN10A SIGMAR1 SLC6A3 STAT3 XPO1

Column: 41467_2019_13732_MOESM6_ESM.xlsx-Sheet1-Supplementary_Data_3_List_of_genes_with_no_somatic_mutations_among_129_tumor_normal_pairs; 41467_2019_13732_MOESM6_ESM.xlsx-Sheet1-Unnamed_1
Caption: (Supplementary Data 2), 67 were not mutated in any of the patients (Supplementary Data **3**)  Supplementary Data 3
Genes (66): ACTA2 APEX1 ARFRP1 BAP1 BCL10 BCL6 CCN6 CCND3 CDK4 CDKN2B CDKN2C CEBPA CKS1B CRBN CRKL CRLF2 DAXX DDIT3 ELOB ERCC1 ETV4 FGF19 FOXO3 GLA H3-3A H3-3B H3C2 HCAR1 HNF1A HRAS JUN KLF6 KMT2B LAMP1 MAX MBIP MUC1 MYD88 NFKBIA NKX2-1 NOTCH4 NPM1 PGAP3 PNP POLH POU5F1 RHEB RHOA RHOH SDHAF1 SDHAF2 SDHD SH2D1A SMAD3 SMUG1 SOCS1 SOX2 SRSF2 TCF3 TENT5C TIMP3 TLX1 TMEM127 TNFRSF14 TNNI3 TPM1

Column: 41467_2019_13732_MOESM8_ESM.xlsx-Sheet1-Unnamed_8
Caption: the samples, comparable with The Cancer Genome Atlas (TCGA16; Supplementary Data 1). Of the **5**  Supplementary Data 5
Genes (363): ABL1 ABL2 ACTC1 ACVR1 ACVR1B ACVR2A ACVRL1 ADAMTS20 ADGRA2 ADGRB3 ADGRL3 AFF3 AKAP9 AKT1 AKT2 AKT3 ALK AMER1 APC APOB AR ARAF ARID1A ARID1B ARID2 ARNT ATM ATR ATRX AURKC AXIN1 AXIN2 BARD1 BCL11A BCL11B BCL2L1 BCL2L2 BCL3 BCOR BCORL1 BCR BIRC3 BRAF BRCA1 BRCA2 BRD3 BRIP1 BTK CACNA1S CALR CARD11 CBFB CBL CCND1 CD274 CD79B CDC73 CDH11 CDH2 CDH20 CDK12 CDK6 CDK8 CDKN1B CDKN2A CHEK1 CHEK2 COL1A1 COL3A1 CREBBP CSMD3 CTCF CTNNA1 CUL3 CYLD DCC DDR2 DNMT3A DOT1L DPYD DSC2 DSP DST EGFR EML4 EP300 EP400 EPHA3 EPHA5 EPHA6 EPHA7 EPHB1 EPHB4 EPHB6 ERBB3 ERBB4 ERCC2 ERCC4 ERCC5 ERG ESR1 ETS1 ETV1 EWSR1 EXT1 EXT2 EZH2 FANCA FANCB FANCD2 FANCG FANCI FANCL FANCM FAS FBN1 FBXO11 FBXW7 FGF23 FGF3 FGFR1 FGFR2 FGFR3 FGFR4 FLCN FLI1 FLT1 FLT3 FLT4 FN1 FOXL2 FOXP1 FOXP4 FZR1 GATA3 GDNF GNA11 GNA13 GNAQ GNAS GRIN2A GRM8 GSK3B GTF2I GUCY1A2 HGF HIF1A HLF HOOK3 HOXA3 HSP90AA1 IFITM1 IGF1R IGF2 IGF2R IKBKE IKZF1 IL6 IL7R ING4 INHBA IRF4 IRS2 ITGA10 ITGA9 ITGB2 JAK1 JAK2 JAK3 KAT6A KAT6B KCNH2 KCNQ1 KDM5A KDM5C KDM6A KDR KEAP1 KIF1B KIT KLHL6 KMT2A KMT2C KNL1 KNSTRN KRAS LCK LDLR LPP LRP1B LTF LTK MAFB MAGI1 MAGOH MALT1 MAML2 MAP2K1 MAP2K2 MAP2K4 MAP3K1 MAP3K7 MAPK1 MARK1 MARK4 MBD1 MDM2 MED12 MEN1 MET MLLT10 MMP2 MPL MSH2 MSH6 MTOR MTR MTRR MUTYH MYB MYBPC3 MYCL MYCN MYH11 MYH7 MYH9 MYLK MYO18A NBN NCOA1 NCOA2 NCOA3 NF1 NF2 NFE2L2 NFKB1 NFKB2 NIN NOTCH1 NOTCH2 NOTCH3 NRAS NSD1 NSD2 NTRK1 NTRK2 NTRK3 NUMA1 NUP214 NUP98 PAK3 PALB2 PARP1 PAX3 PAX5 PAX7 PAX8 PBRM1 PBX1 PDE4DIP PDGFB PDGFRA PDGFRB PDK1 PER1 PGR PHOX2B PIK3C2B PIK3CA PIK3CG PIK3R1 PIK3R2 PKHD1 PKP2 PLCG1 PMS1 POLD1 POLE POT1 PPP2R1A PRDM1 PRKAG2 PRKDC PRSS1 PTCH1 PTEN PTPRD PTPRT RAC1 RALGDS RB1 REL RET RICTOR RNASEL RNF2 RNF213 RNF43 ROS1 RPS6KA2 RPS6KB1 RPTOR RUNX1 RUNX1T1 RYR1 RYR2 SAMD9 SBDS SCN5A SETD2 SF3B1 SGK1 SH2B3 SMAD4 SMARCA4 SMARCB1 SMO SOX10 SOX11 SPEN SRC STAG1 STAG2 STK11 STK36 SUFU SYNE1 TAF1 TAF1L TBX22 TCF12 TCF7L2 TCL1A TET1 TET2 TGFBR1 TGFBR2 TGM7 THBS1 TLR4 TNFAIP3 TNK2 TNNT2 TP53 TPR TRIP11 TRRAP TSC1 TSC2 TSHR U2AF1 UBA1 UBR5 USP9X WAS WRN WT1 XPO1 XRCC1 XRCC2 ZNF217 ZNF521 ZNF703

Column: 41467_2019_13732_MOESM10_ESM.xlsx-Sheet1-Supplementary_Data_7_Frequency_of_known_driver_gene_mutations_in_LUAD_and_LUSC_in_African_Americans_and_European_Americans
Caption: of these genes, the mutation frequency was comparable among AAs and EAs (Supplementary Data **7**)  Supplementary Data 7
Genes (25): APC ARID1A ARID2 ATM BRAF CDKN2A CTNNB1 EGFR ERBB2 KEAP1 KRAS MAP2K1 MET MGA NF1 NRAS PIK3CA RAF1 RBM10 RIT1 SETD2 SMAD4 SMARCA4 STK11 U2AF1

Column: 41467_2019_13732_MOESM10_ESM.xlsx-Sheet1-Unnamed_4
Caption: of these genes, the mutation frequency was comparable among AAs and EAs (Supplementary Data **7**)  Supplementary Data 7
Genes (12): ARID1A CDKN2A FAT1 HRAS KDM6A NF1 NFE2L2 NOTCH1 PIK3CA PTEN RB1 TP53
